Gene lists read by software from the paper's tables and supplementary files (Rummagene). Names were converted to human gene symbols, whatever the organism studied; row order is not kept.

Genes (5): TLR2, SELE, TLR4, SELP, ICAM1
Column: 41598_2021_Article_98276.nxml--Gene_name
Caption: samples. Gene-level alterations in mRNA were determined using qRT-PCR after the reverse transcription of **1**  Sequences of primers used for quantitative RT-PCR in miceICAM-1VCAM-1P-selectinE-selectinTLR2TLR4NF-κB

Paper: PMC8476494
